Paper: PMC4196119
Gene lists read by software from the paper's tables and supplementary files (Rummagene). Names were converted to human gene symbols, whatever the organism studied; row order is not kept.

Column: 13059_2014_440_MOESM4_ESM.xls-DriverGene_txt-Table_S1_31_putative_cancer_driver_genes_found_to_have_significant_changes_along_the_two_major_progression_paths
Genes (31): AR, BCL2, CDH1, CDKN2A, CEBPA, DNMT1, EGFR, ERBB2, EZH2, FGFR3, GATA3, H3-3A, IDH1, IDH2, JAK1, KIT, KLF4, MAP2K1, MAP3K1, MSH6, MYD88, NOTCH1, PDGFRA, PTEN, PTPN11, RET, SETBP1, SMAD4, SMARCA4, SOX9, TNFAIP3
